Gene lists read by software from the paper's tables and supplementary files (Rummagene). Names were converted to human gene symbols, whatever the organism studied; row order is not kept.

Genes (5): CNGA1, CRB1, PDE6A, RPE65, TULP1
Column: pone.0119806.s003.docx-0-Gene
Caption: affected persons of families F06 and F07, respectively (Fig. 2, S1 Fig., Table 1, **S2 Table**)  In silico analysis of the identified missense mutations.(DOCX)  Click here for additional data file

Paper: PMC4361598
